Paper: PMC7483052 (part 4 of 4)
Source: Rummagene, which extracts columns of genes from supplementary tables. Genes are given as human symbols even where the study used another organism, and not in the table's order.

Column: 41422_2020_412_MOESM14_ESM.xlsx-Interaction_pairs_of_ACE2_cell-Unnamed_3
Caption: Supplementary information, Table S5
Genes (106): SORT1, ADGRV1, TNFSF13B, TEK, CLEC2D, GAS6, TGFA, HGF, ENTPD1, DPP4, SIRPG, ALCAM, COPA, VIPR1, FLT3LG, KLRG1, SEMA3A, RIPK1, FGFR1, TNFSF10, VEGFB, FGF7, ANGPT1, IL1RN, IL15RA, ESAM, EFNA5, TNFRSF14, APP, CD86, ERBB4, MRC1, BTC, RXFP1, JAG1, CKLF, NECTIN2, EPHA2, TNFSF13, NOTCH2, EPHA7, ARF1, IGF1R, KITLG, CD47, TNFRSF17, CD96, VEGFA, XPR1, NOTCH3, CD226, CD80, LRP1, SEMA3F, F11R, SELL, BDNF, ALOX5AP, EPHA3, CD44, EPHB1, IL33, CD38, EPHA4, FGFR3, BMP5, NECTIN3, TNFSF8, NCAM1, LSR, SCTR, CD177, ADGRE5, CD244, GRN, NECTIN1, IL34, TGFB1, CD83, FAS, SEMA4D, IL17F, LGR4, FAM3C, BMP6, PILRA, SEMA3C, TNFRSF10D, AXL, IL16, NRG1, LIF, CD22, CADM1, CD58, TGFBR3, PTPRR, CD200R1, EPHB3, FLT1, GDF15, FGF9, NTRK2, FGFR2, TNFRSF1A, HBEGF

Column: 41422_2020_412_MOESM14_ESM.xlsx-Interaction_pairs_of_heart-Unnamed_2
Caption: Supplementary information, Table S5
Genes (158): GLRA2, TNFRSF13B, CSF1R, PLD2, PDGFRA, EFNB2, COL4A2, CADM1, TNC, NRP2, CD2, LAMA3, COL5A2, COL4A6, CD99, CEACAM1, GFRAL, C3, TGFB2, EFNA5, COL6A6, NOTCH2, COL6A3, IGF1, ESAM, COL26A1, FLT3, KLRB1, COL6A1, NAMPT, FGF1, TNFRSF17, COL5A3, PDGFB, FAM3C, CD6, COL14A1, THBS1, COL9A1, COL5A1, TNFSF12, EPHA2, PECAM1, DPP4, NRG1, CD80, SIRPA, BTLA, CSPG4, COL4A1, COL9A2, AXL, F10, TNFRSF10A, SELP, EPHA3, EFNA4, PROS1, TNFRSF1B, NOTCH3, LRP6, CSF1, KDR, MET, EGFR, NRP1, VCAM1, GRIN2A, TNFSF10, COL16A1, BMP10, NECTIN1, CD44, NECTIN2, KIT, CD55, TFRC, FGFR2, DLL4, COL12A1, CXCL12, EFNA1, ADGRL1, DSC2, PLXNB1, COL1A2, LAMP1, GRN, PLA2G2A, FGF7, FN1, CD28, CD47, JAG1, ADORA2B, HGF, NPPA, TNFSF13, COL4A4, COL6A2, FBN1, TNFRSF1A, CD226, COPA, COL4A5, COL21A1, ERBB4, JAM3, VEGFA, TNFRSF10B, COL19A1, ICAM1, ANGPT2, PDGFA, CD200, JAM2, COL27A1, CD48, COL4A3, TGFB1, FGFR1, CDH1, TEK, WNT2B, ADORA2A, COL8A1, CD40, PDGFRB, PLAUR, FGFR3, CD74, L1CAM, VEGFD, MERTK, FLT1, COL24A1, COL18A1, COL3A1, CD46, NOTCH1, FGF2, COL28A1, TIMP1, NRG3, COL1A1, DSG2, TGFB3, NGFR, TNFRSF11B, FLT4, BMP7, CD96, PVR, CD160, ADGRG5, ERBB3, NTF3, LAMC1

Column: 41422_2020_412_MOESM14_ESM.xlsx-Interaction_pairs_of_heart-Unnamed_3
Caption: Supplementary information, Table S5
Genes (130): TGFB1, CD274, TEK, TNFSF13B, JAG1, CD200R1, CLEC2D, IL13RA2, SEMA3F, EPHB4, FGFR1, MRC1, GDF15, TNFRSF17, APP, CD44, EPHA2, DLL4, ALCAM, VEGFB, PGF, CD209, VEGFC, EPHA3, PDGFRB, ARF1, EPHA7, HBEGF, EPHB1, CD34, LGR4, SEMA3A, CD96, PDGFRA, IL16, TNFSF10, CD83, FLT1, SIRPA, NRG1, FGF9, PILRA, IL1B, ESAM, ADGRV1, ERBB4, NTRK2, NPR1, JAM3, AXL, FGFR3, CKLF, IL6, FAM3C, INHBA, CD226, JAG2, BMP6, NOTCH3, TNFSF13, CD47, CD244, DSG2, ADGRE5, EFNA4, BMP10, SORT1, PDGFD, FLT3LG, KLRG1, BMPR1A, TNFRSF1A, SLAMF1, EPHA4, GAS6, CXCL12, DSC3, NPR3, CXCR4, CSF1, IL34, L1CAM, TNFRSF10D, VEGFA, KITLG, RIPK1, NECTIN3, XPR1, NCAM1, FGF7, CD80, GRN, IGF1R, SLC7A1, LRP1, CADM1, CD38, BMP5, NPR2, COPA, PDGFC, ANGPT1, KDR, NECTIN2, ENTPD1, NECTIN1, BMP7, MS4A4A, NAMPT, NTF3, FAS, CD22, CD86, FZD4, FLT4, FGFR2, TGFBR3, SEMA4D, CD58, NOTCH2, SIRPG, SEMA3C, VSIR, IL15RA, TNFRSF25, NTRK3, EFNA5, TNFRSF14, NETO2, HGF

Column: 41422_2020_412_MOESM13_ESM.xlsx-TFs_in_DEGs_of_lung-Table_S4_Core_regulatory_transcription_factors_of_differentially_expressed_genes_of_lung_and_heart_tissues_during_aging
Caption: Supplementary information, Table S4
Genes (35): RUNX1, ELF1, TEAD1, TF, TBX5, GATA6, CUX2, TCF7L2, NFATC2, TCF7L1, FLI1, NFIB, MAFF, FOSB, FOS, HMBOX1, PKNOX2, ZNF160, NR5A2, NR2F2, BHLHE40, NFKB1, FOXO1, FOXP2, TRPS1, FOSL2, FOXO3, HES1, ETS1, HIF1A, EBF1, JDP2, BACH1, ERG, ATF3

Column: 41422_2020_412_MOESM13_ESM.xlsx-TFs_in_DEGs_of_lung-Unnamed_1
Caption: Supplementary information, Table S4
Genes (851): SGIP1, TNFSF8, PACS1, DIPK1A, EVL, ARHGAP18, HS6ST3, DNM3, PLEKHA6, SDCBP, LMNA, ITGA8, GNG2, KLHL32, GLS, STEAP4, C1QTNF7, DENND4A, LDLR, RHOJ, CUX2, MYO1D, PDE3A, PLS3, SCARB1, NEBL, NRP1, BMPER, STK17B, GLI3, CCBE1, GPNMB, RNF144B, ARSJ, HIF1A, RCAN3, PPP1R14C, EGFR, FAM107B, SYNE2, VEGFC, CTNND1, PCDH17, SYTL3, OSMR, MCF2L, ZFPM2, ANXA2, LRCH1, PDGFC, PID1, MME, UBL3, ST8SIA6, ITGAD, ZNF827, BIN2, VWF, OPCML, PECAM1, JAKMIP2, TLE1, RBMS2, ABCG1, NTN4, ITGA1, HES1, ITGA10, SLC6A4, NAV2, ASTN2, SCEL, CGNL1, TACC1, FOSB, ARHGAP20, AFF3, MAGI1, MAN1A1, FHL1, CCND1, ACTR3, MAGI2, NPC1, PDE4B, CNN3, KLF6, ANKS1A, RGS6, CPM, CBY3, SLC1A1, SERPINE1, ANXA3, RUNX1, KANK1, PLXDC2, EIF2AK3, LGALS3, FIGN, REPS2, CADM1, TMEM108, PLD1, ALDH1A1, RGS1, NTF3, MOSPD2, OTUD7B, CBLB, SELP, MAN2A1, TBC1D16, PGM5, ITGA9, SLCO2B1, ENAH, AP2B1, SLC35F4, ARRB1, KIAA1217, RASGEF1B, SFTPB, PTPRK, MYO10, ENPP6, TNFRSF6B, CLIC5, ARPP21, RFX2, SPON2, CRY1, ID1, AKT3, LIMCH1, MYLIP, SLC7A8, NRXN3, SPRED1, ANXA6, FGF2, EFNA5, NEDD4L, FCN3, SLCO3A1, FOS, MAP3K1, MMP28, LRP4, RELL1, TXNDC11, SKAP1, OLFM2, ARAP2, NPAS3, TRAK1, CLEC12A, PRUNE2, GNAL, BHLHE40, EFEMP1, IPCEF1, FERMT2, PDGFRB, INSR, PPARG, HECW2, SOD2, CEP120, CD3G, MAGI3, MYH10, KLF12, LAMB1, SMAD6, DPYD, ATF3, BAZ2B, CCL18, PCSK5, CHST3, MAPKAPK2, CLEC2D, DYNC1I1, ANKRD44, CD226, FLNB, RNF220, MCTP1, ARF4, TRAF3IP3, NEDD9, HPCAL1, CIITA, THSD7A, TCF7L2, H3-3B, LAMA2, CREB5, AGPAT4, LMCD1, PREX2, VAV3, TMEM91, THSD4, ID2, COL6A5, FARP1, DACH1, LEPR, SEC14L1, HIPK2, HMCN1, NCKAP1, CNKSR3, ATRNL1, SMS, ARHGEF3, ECE1, ARHGAP29, BACH1, NR2F2, ARHGEF17, PTPN1, COL4A1, KCNAB2, GZMB, NDST3, GBE1, ARHGAP24, FOXP2, PAPSS2, MFGE8, LRRK2, CD55, CCM2, IGF1R, SEMA3C, DRAM1, ID3, PDZRN3, ASAH1, RGS7, COL27A1, IFI16, NDEL1, FAM9C, CHSY1, SPARC, ARID5B, PTP4A1, CALD1, RGS2, FLI1, CNTN4, SLC39A8, FSTL4, MITF, ZFP36, MDGA2, EGFL7, ADAMTS12, BMP6, KCNMA1, EXPH5, TBX5, LAMA3, EML1, TFCP2L1, ABCB1, DOCK11, ILK, TANK, AGPAT3, CPE, NOX4, RAB31, KIF13A, CRIM1, SESN3, NET1, SVEP1, MDM2, FOXO3, EFR3B, SLC22A23, ALCAM, EYA4, SH3RF2, MYO1E, STRC, DOCK9, PMP22, TJP1, FGF12, TMED10, CHL1, NELL1, CHST9, TPM4, TMEM132C, MECOM, RASSF6, PTPN22, ARHGAP6, UNC13D, ELF3, CD83, NDRG1, TOX, CAMTA1, PDZD2, FAM135A, ANO6, FUT8, PPP1R12A, TESK2, NLGN1, INPP4B, DSG3, PLCB4, ZC3HAV1, IRS2, ANXA1, RAB11FIP1, DNAH5, HBEGF, MSI2, CTSC, NFKB1, ATP8B4, ITGB8, HDAC9, ATAD2, SUB1, SPOCK3, CCDC141, SCNN1A, RAB6B, SRGN, AQP1, GPD2, PIK3R3, ACSS3, NR5A2, TMOD3, FAR2, GPM6B, STAT4, ELOVL5, NHSL1, ARHGAP26, CSNK1G3, PAG1, ZMYND8, STXBP5, CLMN, SAT1, GNA13, NOTCH2, RAPGEF4, OSBPL10, CYRIA, EPHA3, DHRS3, GPM6A, TSC22D3, ITPR1, EZR, TFPI, EEPD1, TSPAN5, MAML2, SGK1, TSC22D1, MAST4, NEURL1B, HSP90AA1, PRKCE, JDP2, ENTPD3, NCOA3, SLC1A3, ACSL3, ADRA1A, SMAGP, ZSWIM4, FAM184A, NFKBIZ, EPB41L1, PLAC8, RALGAPA2, TTN, RGN, CAMK2D, PYHIN1, JAG1, AKAP1, GADD45A, KALRN, GCOM1, FILIP1, HIP1, NAALADL2, FAM149A, FOXO1, MYRIP, TIPE3, TG, SLC26A5, CYP4B1, CACNA1D, CDK17, SLC4A4, AHCYL2, ROBO2, LTBP1, ABCA1, KCNK10, CDH10, FGFR2, PLA2R1, KCNK1, CAPN9, TACC2, PTGR1, NTRK3, BICC1, RHOF, IMMP2L, COL5A3, ATL2, NRP2, CDH18, RBM47, RBMS1, FTH1, SLC16A10, UST, SIK2, VGLL3, LNX2, PTPRC, RNF19A, CHKA, CYRIB, VIM, MTUS1, PTPRN2, CD163L1, TXK, CDK14, FLVCR2, OSBPL3, PHTF2, CRISPLD2, CCN1, TUFT1, PPP1R15A, MAPRE2, RUNX1T1, MICAL3, ANGPT2, RPS6KA2, CD69, TFRC, ZC3H13, CR1, SAMD4A, EBF1, DAAM1, LY9, CD244, RALGPS2, ENTPD1, TAGLN2, LSAMP, ATOH8, MATN2, SPOCK1, ST6GALNAC5, ANO2, FMNL2, CFTR, PTPRG, LTBP4, PITPNC1, BTG2, SMURF1, TBL1X, PELI1, BCAT1, ITGAV, ZEB1, KLF9, L3MBTL3, MGAT5, TGFBR2, PDLIM5, BOC, TNFSF4, RAI14, CPAMD8, SDC2, SH3D19, SYNE1, LPIN1, CD38, FN1, TSHZ2, RAP1B, PDLIM3, ENPP1, LPL, LMOD1, SUSD4, FBXO32, EPB41L2, PDE7B, ACTN4, ITPR2, RBFOX1, MPP3, NFASC, AGAP1, HLA-DPB1, PBX1, SDK1, TMEM156, PDE2A, AKAP12, DIP2C, FOSL2, ZFP36L1, CD86, ELF1, STXBP6, PRICKLE1, B4GALT1, PKHD1, GADL1, DENND2C, ANO4, EPB41L3, LITAF, TMEM132B, TXNIP, PTPRB, PLXNC1, NHS, HPS3, GLIS3, NTNG2, MERTK, YWHAZ, NCAM1, HMBOX1, TINAGL1, KCNMB4, TEAD1, ZNF608, LTA4H, DLGAP1, MSN, ALDH1A2, FCRL1, TRPS1, WWTR1, MAFF, UBASH3B, RASAL2, CD109, ATP1B1, AK5, ITGA2, RHEB, RBMS3, ERBB4, USP36, MBNL1, RAPGEF1, B4GALNT3, PSD3, NFE2L2, ATP6V0A1, FLT1, ACTN3, MID1, CD74, ERRFI1, ADAMTS6, CPEB1, PDE4D, AUTS2, ZDBF2, KIF1B, ITIH5, NFATC2, ERC2, NKAIN2, C7, CAB39L, EGFLAM, THEMIS, AGAP3, MMP9, NKD1, ZEB2, MEIS1, TNS1, DPYSL3, SLC8A1, MED12L, SLC9A9, FRMD4A, LIFR, PPM1L, HIF3A, SERPINE2, GCNT2, PIK3R1, TBC1D4, SASH1, TPD52L1, INPP5D, RALGAPA1, ADH1B, APBB2, FAT3, ARHGDIB, IGF1, SPON1, CLIP4, IQCJ-SCHIP1, LGR4, CYTIP, F8, VWC2, NR4A2, FKBP5, STX12, LMO7, CD84, KLRB1, GUCY1A2, SKIL, EDIL3, ARHGAP15, CAPN2, RCSD1, EPHB1, OXR1, TRIM24, DUSP1, ACTG1, PLAT, ACSL1, RIN3, SPTBN1, ANGPTL2, KLRK1, CADM2, GPC6, GPRC5A, CALCRL, CACNA1A, CACNB2, PLCL1, KCNQ5, NTRK2, AMOTL1, DCC, FGGY, PIK3C2G, CDH13, NOVA1, GRID2, CD36, HPGD, ARHGAP44, NCKAP5, ABLIM3, ARRDC3, ANKRD28, MYO1B, ADAMTS8, MGAT4A, PLEKHG1, NOS1, EFNB2, COL21A1, ANTXR1, TCF4, ARPC3, SIPA1L2, TCF7L1, HDAC4, KCNB2, FAM171A1, PRR16, MYOM1, VIPR1, NEGR1, PTPN21, GATA6, SH2D1A, RNF150, COL5A2, CNTN5, TBC1D1, RGS5, RASGRP3, XIRP2, LIMD2, IQGAP2, SSH2, FRMD4B, PPP1R16B, TMTC2, PCDH7, CD247, MMD, HOMER1, CNKSR2, HPSE2, SLIT2, NR4A3, ERG, GREB1L, PITPNA, NPR3, XYLT1, CTNNB1, PDGFD, PTTG1IP, CTTNBP2, IKZF3, TES, ST3GAL5, RGL3, QRFPR, TMTC1, RIMS1, RAB27B, SEMA6D, DPT, ITGA4, MFHAS1, SYN3, ATP10A, MAMDC2, AGER, PRKG1, CTSH, ENPP2, LRRC32, TOX2, IFFO2, PLEKHA5, PICALM, PHLDB2, PTPRM, ANO1, PTPN14, PKNOX2, FGF13, ITGBL1, DNMT3A, LCK, TET1, ZBTB16, APOL2, ITK, CD163, ASAP1, PTK2, FNIP2, ALOX5, CD9, SRSF7, RHOBTB3, EPN2, RAPGEF5, FNDC3B, TPM1, CDC42BPA, LDB2, TNIK, LRRC8A, ENTREP1, RIN2, SORCS3, RBFOX2, MLF1, CCL5, TSC22D2, DPP10, CD48, SORBS1, NR4A1, FAT4, SOAT2, FGD2, ICA1, CCNH, ST8SIA4, SLCO2A1, MMP19, IRAG1, SAMD3, NOSTRIN, PPP1R9A, WLS, LMO3, ETS1, PLCB1, ICAM1, NFIB, MEIS2, TIMP3, MAP4K5, GALNT5, PLXNA2, SPARCL1, TIMP2, IGF2BP2, APCDD1, MLLT3, HHIP, STARD13, TNFRSF19, CSGALNACT1, PRICKLE2, ZDHHC14, PCDH9, PLCL2, SLC34A2, TMEM117, LPIN2, EPAS1, CA2, ANK3, REV3L, SPNS2, PPP2R2B, NCOA2, KYNU, ZNRF3, KLF7, CYP27A1, ECHDC3

Column: 41422_2020_412_MOESM13_ESM.xlsx-TFs_in_DEGs_of_heart-Core_regulatory_TFs_of_differentially_expressed_genes_of_monkey_heart_during_aging
Caption: Supplementary information, Table S4
Genes (57): CCN5, TCF7L1, JDP2, FOXO3, TBX5, EBF3, NR4A1, TF, GATA6, SIN3A, RORC, PRDM16, FLI1, SREBF2, MEIS2, FOSB, IKZF2, HIVEP1, ARID5A, MSI2, EBF1, PBX1, ATF3, SOX5, RUNX1, ARNT, ELK3, EGR1, HIF1A, MEF2A, TCF7L2, ETV6, SMAD1, FOS, IRF8, ESRRG, ETS1, ZMIZ1, ZMAT4, PPARG, HES1, CUX1, FOXP2, LMO2, FOXO1, NR1H3, FOXP1, IRF1, MECOM, BCL6, NFIB, STAT4, REL, ZNF366, STAT3, FOXN3, FOSL2

Column: 41422_2020_412_MOESM13_ESM.xlsx-TFs_in_DEGs_of_heart-Unnamed_1
Caption: Supplementary information, Table S4
Genes (1334): PAMR1, ZNF608, GAS6, MYO1E, MYLIP, TNFAIP3, SLC16A12, SMOC2, MCL1, NINJ2, BNC2, MYL3, TRA2B, CRY1, MAN1A1, PELI2, KCNB1, TGM2, RBMS1, CASQ2, CAMK1D, FER, ALOX5, DGKG, GRK4, MYL7, SDK2, MYOM2, DIAPH2, NTRK3, BCO2, INSR, NTRK2, VEGFA, ANO4, SLC25A4, C1QTNF7, RBMS2, ATP13A3, DNM1, HIF3A, HOMER1, DOCK11, TPRG1, CARHSP1, TLL1, CNTNAP2, THSD7A, SLC7A7, NSUN7, DENND4A, ZNF804A, PEPD, JDP2, ITGB8, FCHSD2, DENND1A, SSBP3, SLC4A7, PHACTR1, EMB, ELMO1, IGF1R, MLLT3, SPRED2, TACC2, THBS4, CTTNBP2, NR4A1, LMO2, YWHAZ, TFDP2, PHTF2, ADAMTS12, PPP2R3A, LRP1B, KLHL29, PDE10A, IFRD1, PDGFC, CYFIP1, SPAG16, ATAD2, SUSD4, TIAM1, SGCZ, CMTM6, IGFBP4, TPM1, ITM2A, GAS7, ADAMTS9, PTTG1IP, PTPRK, CYYR1, MAMDC2, ZNF385D, VIT, PRKD1, BMPER, CNKSR3, FGF7, CA5B, IRF1, CNTN4, ABCA10, CAB39L, FBXO32, SCN7A, NDE1, CHL1, SH3GL2, ARID5B, NALCN, RRBP1, GRK5, SPTB, NRG1, PLXDC2, RRAS2, SASH1, WFS1, LGR4, GPATCH8, LRRC1, PMP22, VAT1L, MORC3, NDRG4, PKN3, RTN1, FTL, IL6ST, ANO2, USP54, CFD, AFF3, SKAP1, YAP1, CCDC91, SMAP2, ABRA, SNX24, TMEM135, NPPA, HERC5, GPT2, UBE2E2, CDA, FBXL7, PRDM16, RAPGEF2, FILIP1L, SCAMP1, FMO2, KLF4, MPP3, RASGRF2, ZNF10, APOD, GREB1L, PARP8, SAMD4A, TBC1D8, LRRC36, ZNF385B, DISC1, RBP7, NACC2, ESRRG, SLC47A1, STK39, MTHFD1L, PDE5A, KCNAB2, EXPH5, CPD, MGLL, RGS6, LDB2, ZSWIM4, THSD7B, NFKBIA, WDFY2, SLC7A2, SLC43A2, ASB3, ALDH1A1, ZFP36L1, LDB3, GPRC5A, ACTR2, PDE1A, VAV3, AGAP1, BCAT1, SULF2, FRMD4B, KCNJ3, KDM6A, RSRC1, ACTN1, EGFL7, ROCK2, EML5, MAST4, RLIM, ERBB4, CASK, HES1, CD36, TOX4, ZNF423, TMTC2, CDC42SE2, WWP1, NTM, FHL2, VIPR2, NPAS2, NCKAP5, ROR1, LMNA, CSMD1, CD163L1, ACER2, CADPS2, UBC, ME2, ZMAT4, VCAN, TMEM117, SCMH1, TNFRSF1A, FHOD1, LRRC2, TRIM54, PRCP, TMEFF2, ZFPM2, ABCG1, PCDH7, SEMA6D, OSBPL10, LRRFIP1, AAK1, BSG, PLCL1, PLXNA2, RADIL, RNF122, SYNPO2, ARID5A, PPP1R15A, CNTFR, FGL2, PRICKLE2, CKMT2, ANXA1, EDIL3, FOXP1, NAALADL2, SPOCK1, TBC1D16, RASGEF1B, ABCA6, FAM117B, PPP1R12C, OSBPL3, INPP4B, PSMA1, CTNNA3, PDLIM3, ASTN2, TECRL, CD44, RALGPS2, STRN, PPIL6, TRIM5, MAP3K5, BLNK, GPD2, RND3, MPPED2, CFLAR, FOSL2, HMCN1, EBF2, C1QB, ADAM10, FHOD3, FHL1, PLCL2, CACHD1, ITPR2, MED12L, KIFC3, LRRTM4, SGCG, LMO7, PSD3, SLC16A7, SIPA1L1, TNNI3, IL18R1, PID1, COL1A1, EBF3, RAB31, PELI1, ST3GAL5, NR1D2, EPB41L3, KANK3, SESN1, ZNF614, MYO18A, GRAMD1B, ETNK1, CTNNA1, PPM1H, DIP2C, PACSIN2, TMEM184B, LAMA4, GSG1L, CLEC16A, COL14A1, SEMA5B, CASZ1, GLS, FN1, TSC22D1, EPAS1, PIP4K2A, NR4A2, RELN, TBX5, FOSB, ZFP37, DIPK2A, RFX2, USP53, SCUBE1, GPNMB, STX3, NEGR1, ERC1, STK38L, PTK2B, TPK1, LSAMP, LPCAT3, CPEB3, ADCY5, LAMC1, STXBP6, COL5A3, ARHGAP20, PGM5, ETV6, MTUS2, DOCK8, JMY, EYA4, APP, SLC2A13, SNTB1, SYNE1, TANC1, HACL1, ATP11B, SMAD6, QTMAN, RHEB, GULP1, PODXL, NTNG1, RHOU, EIF2AK2, GOLPH3, N4BP2L1, KLF9, CLIC5, USP4, TBX20, SYBU, HCK, FRAS1, LBH, IFNGR1, UST, IGF1, EDNRB, MYOM3, IL1R1, PPP1CB, HLA-E, ADAMTS1, BCAR3, SLC30A7, TSPAN5, CIITA, GPM6B, ATF3, NR4A3, KRAS, GLIS3, IKZF2, RAB8B, CHSY3, MGAT5, EPB41L4B, PXN, HIPK2, DLG2, COL27A1, ARNT, EIF2AK3, GADD45B, LGI1, SEMA4B, AMOTL1, ID1, TRIM55, SPARCL1, REEP1, POPDC2, CAV1, PTGIS, FMNL2, MCTP1, TNNT1, ALPK3, ANKH, SEMA3E, PPARGC1B, CACNA2D3, TNFRSF11A, PCDH9, ITPKB, DSTN, SGCD, CCM2, CMIP, POU6F2, RBFOX1, THSD4, KCNAB1, CERT1, MUSK, KLHL5, NTNG2, AHNAK, MDM2, SVEP1, MYOC, ABTB2, HERPUD1, NTN1, CNKSR2, PIK3R5, COL4A2, ENG, FREM1, FCHO2, CHST9, PKP2, TRPC4, HLA-F, PLA2G2A, SCN5A, FRMD4A, BMAL1, RCAN2, ACACB, FADS2, PDE8A, BMP5, SEMA6A, TP63, SH3RF3, FBXO40, NTN4, SMAD7, PLCB1, FAM13C, GFPT2, NPY1R, LAMB1, RGS16, PARD3B, CD109, TPM3, ATP10A, CD38, ITPR1, AXL, CYTH4, PLEKHG1, LRRC27, DENND2A, BMP1, UGT8, LRP1, TLE1, SLC16A10, APBB2, MAP1B, PODN, CGNL1, COL4A1, HECW2, TSHZ2, SFMBT2, PAK1, DAPK2, NCOA3, TTN, BCL2L1, RRAD, NFIB, ITGA6, LIMA1, ANKS1B, ST6GALNAC5, COL28A1, PBX1, BICC1, PPARG, DHX8, TRPM3, MAMLD1, CCDC80, TRPS1, BCAS2, EDA, TCF7L1, RILPL1, STAMBPL1, RRAS, CBLB, ETV1, ELL2, LRFN5, RAP1GAP2, PTPRJ, ARHGAP21, MMP16, PIK3R1, TPM2, PKD2, MEOX2, SCARA3, OBSCN, FAM171A1, CDK14, EPHA7, EPB41L2, MAML3, CUX1, CNTLN, TCF7L2, LGMN, RGMA, ITIH5, SDK1, FLVCR2, CNTN5, ANO3, GFRA1, AZIN1, SHROOM3, CORO1C, ARHGAP26, TIMP3, DYSF, STK10, SNAP23, TAMALIN, CPVL, KCND2, G3BP2, SERPINE2, SYN2, EXOC6, PDZD8, HDAC4, HMGN3, SLC22A23, ANKRD1, CCDC141, CALD1, SNX6, ANK3, NLGN4X, CCN2, TMCC3, GRID1, CCDC3, SLCO2A1, FAM120B, SPTBN1, MXI1, CACNA1C, CTSS, ERRFI1, EPB41, PRICKLE1, MLF1, HIVEP1, PDGFD, TEK, PTCHD1, BTBD10, FIGN, LIFR, COL4A5, NAALAD2, NAPEPLD, GLUL, SAT1, ALPK2, EBF1, PAM, SH3RF2, SWAP70, ABCC4, PIR, ENOX1, SNX10, TRIM14, FTH1, RCAN1, MID1, LNPEP, PPP2R5C, TRIM7, HS6ST3, FGD5, EDNRA, DMXL2, SNRK, BMP10, HAPSTR1, NPR3, PI4K2A, ARHGEF26, TGFBR3, EMILIN2, DACH2, CCNL1, FNIP2, LEPR, MTCH1, NFKBIZ, COL3A1, ASB18, HCN1, C3, RAPH1, GRM7, PDK4, ABCC9, ACTN2, RFTN2, ASAH1, EFHD1, CORIN, ABCA1, SORL1, FBN1, SLC12A7, PKHD1L1, DTWD2, GABRG3, CD86, RYR1, RBMS3, FRY, SLIT3, H3-3A, MYH6, LIMS2, GPC6, RRP12, TCF4, SNX9, PDE3A, LMO1, ITGA1, DNAH11, TMEM132C, MDGA2, MLXIP, GRM8, UBAP1, DYNC2LI1, RGS7BP, TNIK, NR1H3, TRPC1, PCDH17, SLCO1A2, TNPO1, ROBO1, RUNDC3B, ANK2, KIF13A, FOXP2, MAPK11, TBC1D4, FILIP1, SOX5, HLA-DPA1, LPGAT1, PRR16, ITGBL1, DCAF6, DPYSL3, F3, CRACD, PIK3R3, SMAD1, MTSS1, HM13, RAPGEF1, PDE7A, PLEKHA5, AGPAT4, PDZRN3, SNTB2, ASTN1, WWOX, FBN2, ARF4, ATL2, ESR2, HPCAL1, C5, HIF1A, L3MBTL4, ENTPD1, KLF12, LIMCH1, ZNF521, ACSS3, TMEM182, FGF12, MITF, SLC8A1, TSC22D3, ANXA6, LARP1B, EPS8, EVL, YAF2, PDE4B, LIN7A, CD82, CCDC146, ZFHX4, COQ10B, THRAP3, FRMPD4, SLIT2, TNNT2, NPAS3, QRFPR, KLHL4, ABLIM1, ABCA8, FAP, PPEF1, ADH1B, ARHGAP10, VGLL3, GUCY1A2, JPH2, MFHAS1, F13A1, B4GALNT3, NCAM1, TAPBP, DHRS3, NET1, MAP4K3, EYA2, FAM20A, SCD5, IFI44, MAT2A, GCH1, UNC5C, DDIT4, SMYD2, SMAD9, FAT4, FOS, NEK6, ZEB1, RNF149, MAGI3, CSGALNACT2, SLC6A1, DDX5, TNFSF10, TRIML2, EIF1, ADAMTS10, COL6A3, PRKG1, OXR1, TMTC1, CLEC1A, EPB41L1, AFF4, IDH2, LITAF, CP, ATP2C1, EFEMP1, ABTB3, CLMN, FARP1, TSPAN7, CLSTN2, SKIL, MAFF, ELK3, ARHGAP6, ARRDC3, PRKCQ, DDR2, HUNK, SORBS2, FBLN5, EPSTI1, CLASP2, JMJD1C, PPFIBP1, PLSCR4, FKBP5, PCSK5, CRISPLD2, SYNE2, ANTXR2, RALGAPA2, PTPRM, ALDH1A2, IL6R, PLD1, APOLD1, ICAM1, CYP7B1, ADK, CELF2, SIGLEC1, KIRREL3, WDR64, GATA6, TNFRSF21, PML, OSBPL6, AKT3, NCAM2, KIF6, PTPRG, RAB20, OSBPL11, SPOCK3, FOXO1, CTSB, MAML2, ENPP1, CADM1, PER3, MYH7, SIK3, PLA2G4A, NRG3, SH3D19, ITGA8, SDCBP, APBA1, EHD4, CDKAL1, ZDHHC14, CHN1, TSPAN18, SORBS1, PDLIM5, SBNO2, EGFR, RORB, AUTS2, RABGAP1L, CCN5, ALK, SH3KBP1, PALM2AKAP2, FAM184A, SCARA5, CCDC85A, COL5A2, CRIM1, DAB1, KALRN, ARHGAP22, NR3C1, MTM1, COL21A1, STRC, CACNA2D1, MBNL1, GPCPD1, AASS, N4BP1, IPCEF1, CNNM4, CSRNP1, ANKRD44, ARHGAP15, ARRB1, XIRP2, FOXN3, CLDN11, TOX, SSBP2, HTR7, ROBO2, TET2, MPP1, PPP1R12B, SNCAIP, AR, H3-3B, TRIM25, ATG5, EEPD1, EFCAB5, ELF2, SPRED1, ARHGAP18, YPEL5, MN1, COLEC12, FAM13A, ITGB1, ATP11A, ANO6, FGF13, PDE7B, SDC2, SLC44A5, ATP2B1, DPYD, PSTPIP2, IQCB1, PLAGL1, STAT4, LRP6, PALMD, DCLK2, DCN, FSTL1, SEMA3C, TACR1, CSRP3, LAMP2, TMOD1, CYRIA, PPP2R2B, AKAP13, DACH1, SIN3A, ZNF462, CTBP2, FOLR2, PTGER3, PRRX1, RARRES1, STARD13, MAGI1, SESN3, INHBA, PCLO, BRD1, NLGN1, PIK3AP1, BAIAP2L1, MYOM1, CLIC2, SLMAP, LDLRAD3, CD34, JAZF1, ITM2B, SPATA6, CDON, PLCXD3, AHCTF1, EGR1, ARL15, EZR, RFTN1, ITPR3, NFATC2, A2M, SMYD1, PABPC1, FPGS, SH3RF1, LHFPL3, TMEM54, FGD2, FNBP1L, SYNPO, ZNF821, REV3L, MNDA, ACSL3, VEGFC, PER1, UTRN, FAM135A, GCOM1, SREBF2, SQSTM1, ZFP36, MB, CNTN3, ARHGAP24, BMP6, DUSP1, CPEB1, LAMA2, RORC, TBX3, CORO2A, PARP14, LIPN, PDGFB, MECOM, CDIN1, DNAAF9, EPHA3, IGFBP3, PHLDB2, HEG1, RBM20, IGFBP5, ECHDC3, EPHA6, MYBPC3, NAV3, NAV1, DST, FLI1, C17orf67, WWTR1, HDAC9, NHS, FAT3, AQP7, GRIN2A, MS4A6A, LRSAM1, DSCAM, PLCB4, S100A6, HAMP, TBC1D2, RAMP1, DCLK1, CDH13, CLIP1, CORO2B, ARIH1, KICS2, SERINC5, IFI44L, RAP1B, ZBTB7C, PICALM, ZNF366, TSPAN4, SMAD3, ABI1, SLC25A25, XPO4, LY86, AMD1, PRKAG2, ASAP1, RIMS1, FGFR1, C1QTNF1, ADAMTS19, MEF2A, WIF1, STXBP5, ADAMTS17, BCL2, FRMD3, FNDC1, SLC44A1, MAN2A1, DNAJC1, ATOH8, SYN3, CMKLR1, TMEM108, NFIA, JARID2, DAB2IP, SH3PXD2B, TSC22D2, LPAR1, RHOJ, NEBL, MYLK3, BAIAP2, RAB5A, MEOX1, MYL2, RERG, SEC14L1, SLC38A1, TUBA8, KBTBD2, GHR, NLRC5, ST6GALNAC3, LMOD2, ABR, MEF2C, TIAM2, EFNA5, CLIC4, EXTL3, MYO1D, REL, PLEKHA6, AOPEP, FRZB, EML4, NDST3, GLT8D2, PER2, PDE4D, LAMA3, GNAL, STAB1, SAMD5, SLC39A14, MYO15B, CREB5, TULP3, ARHGEF12, ATXN7L1, AKAP6, DMD, MYPN, PXDNL, SH3BP5, TRDN, RIGI, NUAK1, NKAIN2, ZBTB16, RAPGEF5, MTMR12, ZMIZ1, MEST, CCDC102B, TRIM71, IGSF10, TIPARP, PAPPA, MPDZ, PNRC1, KANK1, MASP1, DOCK5, WT1, VWF, ABHD2, CDK6, KLF10, LHFPL2, BCL6, CIT, MYO18B, NEDD9, PRUNE2, SOD2, GALNTL6, ANGPT1, STOX2, CTTNBP2NL, B2M, PHF21A, CCBE1, IQSEC1, FGD4, SLC4A4, COCH, TRIM22, KIAA1217, CNOT6L, NOSTRIN, SORT1, SOX6, ACTN4, CHST11, HPGDS, MORF4L1, IMMP2L, KCTD8, MED13L, SRGN, FABP4, ADIPOR2, SLC9A9, MEIS2, UNC5D, C7, COL18A1, MICAL2, GBP1, TSHZ3, LDLR, EMCN, SLC1A1, RANBP9, WSB1, PPFIA2, IRF8, PCOLCE2, SRSF10, MYL4, RALGPS1, RORA, AGRN, MT3, ZHX2, FLT4, ANKRD42, POLA1, MERTK, SRL, RIN2, CELSR1, FREM2, NKD2, CATSPERB, PREX1, APOA1, PALLD, EYA1, PREX2, DOCK10, NEURL1B, TBL1X, EPHX1, PPP1R13B, THRB, SRSF7, MYH9, CACNB2, KCND3, KLHL3, BHLHE40, EMP2, NRP1, WDFY3, GSN, GALNT2, GRID2, PGM2L1, CMYA5, NRAP, HSPG2, DTNA, DAP, STAT3, STIM1, DAB2, CPXM2, TBL1XR1, SLC1A3, PLXNA4, RALYL, ST3GAL2, MCC, CD46, FOXO3, FGF14, EPHA2, KLF7, RASA1, CHD7, KCNQ5, PAN3, TTC39C, PCDHAC2, C1QA, ZFP36L2, ETS1, CSGALNACT1, PDE1C, TNFRSF19, ATRNL1, USP45, RUNX1, MYRIP, PACRG, NOX4, ABHD3, TAGLN2, SDC4, YEATS2, STK17B, NRP2, SLCO3A1, CTNND1, PIK3C2A, NNMT, DSP, LTBP1, IQCJ-SCHIP1, CPE
